Paper: PMC11774888
Gene lists read by software from the paper's tables and supplementary files (Rummagene). Names were converted to human gene symbols, whatever the organism studied; row order is not kept.

Column: Table_1.XLSX-1_3-Unnamed_4; Table_1.XLSX-1_6-Supplementary_Table_1_6_Glycine-to-alanine_substitution_at_codon_143_G143A_of_Alleles_of_Cytb
Genes (6): C2 C3 C4A C5 C6 C7
